Paper: PMC12780083
Gene lists read by software from the paper's tables and supplementary files (Rummagene). Names were converted to human gene symbols, whatever the organism studied; row order is not kept.

Column: 42003_2025_9292_MOESM1_ESM.pdf-32-Unnamed_3
Genes (10): AHSG ALPL ANXA1 FETUB IBSP MATN3 RSPO1 SPARC SPP1 TGFB3
